Gene lists read by software from the paper's tables and supplementary files (Rummagene). Names were converted to human gene symbols, whatever the organism studied; row order is not kept.

Genes (8): XRCC2, XRCC3, RAD52, RPA1, RPA3, RAD54L, RAD51, MRE11
Column: v1.xml-Table_1-Gene

Genes (11): BRCA2, FANCF, RAD52, RAD51C, BLM, RAD50, BRCA1, WRN, ERCC1, RAD51, MRE11
Column: v1.xml-Table_2-Gene_protein

Paper: PMC4972489
